Paper: PMC11952519
Gene lists read by software from the paper's tables and supplementary files (Rummagene). Names were converted to human gene symbols, whatever the organism studied; row order is not kept.

Column: media-1.xlsx-Table_S10-Supplementary_Table_10_DEG_list_of_oligodendrocyte
Genes (38): ZDHHC11, ARAP2, PTMA, TERF2IP, GLUL, QDPR, SYT14, ADAM12, IQCJ-SCHIP1, KNOP1, SVEP1, DDHD1, HHATL, SMYD3, CALN1, PRUNE2, CNTNAP2, ZBTB16, IFT80, NCKAP5, LRP2, EML5, OPCML, ITGA2, PPCDC, FKBP5, HSP90AA1, ZFAND5, PDE1A, KDM6A, CDH20, ADGRB3, OTUD7A, ST3GAL5, NADSYN1, NT5DC1, AIDA, SLC5A11

Column: media-1.xlsx-Table_S10-Unnamed_5
Genes (29): NLGN4Y, ACAP3, CHRM5, KCTD8, GRID2, CIRBP, KIAA0930, LRRC37A2, AMPD3, SEPTIN4, RAB40B, PLP1, MDGA2, DAPK2, KCNMB4, UTY, CPOX, RANBP17, MOBP, PITPNC1, SGCD, SGCZ, PLPPR1, APPL2, KANSL1, ARHGEF10, C1GALT1, TSGA10, IGSF11

Column: media-2.xlsx-Table_S1-Unnamed_1
Genes (16): HSF1, GTF2IRD1, NPEPPS, ZBTB14, ATP6V0E2, FOXG1, VPS13A, CRY1, APIP, OTOA, MROH6, ZNF214, ADAMTS9, RASGEF1B, CTR9, GRIK2

Column: media-3.xlsx-Table_S2-Supplementary_Table_2_DEG_list_of_whole_microglia
Genes (261): ZFHX3, LRRK1, RNF150, FMN1, SLC44A2, TUT7, TMEM165, TLR2, PLK3, DYRK1A, CPEB3, PIK3R5, HLA-DPB1, MTSS1, TLK2, NAV1, ARPC3, ATXN7L1, NHSL1, MAP4K4, DDX60L, IFI44, OLR1, IFNLR1, WTAP, ST6GAL1, USP6NL, RNASET2, MX2, FCGR2A, FTO, TMSB4X, PER1, SLC24A2, SPTLC2, PLCXD3, PARP14, PWWP3A, SHOC2, PCMTD1, PIGN, INSR, SMAD2, GBP2, GPCPD1, GAREM1, OR3A2, NAV2, TBC1D12, CCDC91, MX1, CCL4, EDA, KANSL1L, CD53, SCP2, PPP2R2B, PLA2G4A, ELMO1, GRK3, DLGAP2, ADAR, PELI2, PIK3AP1, NIBAN1, RASGEF1B, ADAM9, CSGALNACT1, IFNGR1, HGSNAT, PSME4, DENND1A, C3AR1, ZBTB20, CD86, HDAC9, SAMD9, NFIA, GAB1, ARHGAP12, SPI1, KCNQ1, APBB1IP, P2RX7, SHTN1, DNAAF9, HSP90AA1, TUG1, RGS16, SAMD9L, PARP9, ATP2C1, PECAM1, LDLRAD4, TBC1D16, ADK, SMAP2, XYLT1, DAGLB, EIF2AK2, RNF220, LYN, HSP90AB1, PRKCB, TANC1, CCL3, GARNL3, FOXN3, CNOT2, RASSF8, ARID5A, DIPK1A, TPK1, NCK1, NCKAP5, ZBTB16, ARHGAP24, GCNT2, PHLPP1, PSMA1, MED13L, TNFRSF10B, CHMP3, MBD4, MTUS1, IVNS1ABP, RIN2, VRK2, HTRA1, SALL1, VSIG4, FAR2, CDC14B, WSB1, SGK1, NAIP, MAP3K5, TDRD7, WIPF3, RHOQ, AXL, B3GNT5, ZMYM6, CD83, CPVL, ARHGAP17, CSF2RA, EGR3, RAPGEF6, CD74, DGLUCY, MAML2, PMS1, NR4A1, RTTN, RAB1A, ZMAT3, KIAA1328, GLDN, SORL1, ARPC2, WIPF1, MRC1, NFKBID, RALGAPA2, SPATA13, RGL1, SYNDIG1, DAB2, CPM, PTBP2, DBNL, LRCH1, IRAK2, MKNK1, CTNNA3, TBC1D4, SORT1, HLA-DRB1, RILPL2, AKT3, TFEC, ANKRD44, ADAM17, IRF8, SREBF2, IFI44L, ITGB5, MICOS10, MDM2, ATG7, WDR37, DSCAM, NCOA3, UBAC2, GLCCI1, LPIN2, ATP6V0A1, C2CD5, XPR1, DOCK8, GNAS, ENTPD1, TANK, GALNT1, C6orf62, CHKA, RICTOR, RTN4, RFFL, STX7, THEMIS2, SETBP1, KLHL5, DEPTOR, RBMS3, TBC1D1, ZNF277, NEK7, VWA8, NPL, NUBPL, MS4A7, LYVE1, ANXA4, IPCEF1, PDGFB, GIT2, CLEC7A, P2RY12, DIP2B, SUMF1, ARFIP1, CCSER1, CD84, ZNG1B, KDM6A, NRIP1, DISC1, USP53, KCNQ3, GALNT2, EPS15, PICALM, CHSY3, CCND3, IL13RA1, DEK, SOCS6, BID, SP110, LPAR1, CDK6, PLD1, TGFBR1, LPCAT2, HECTD2, SNX1, SFMBT2, SLC11A1, XAF1

Column: media-3.xlsx-Table_S2-Unnamed_5
Genes (39): FKBP5, GOLGA4, ACSL1, FAM20C, IL4R, AMPD3, RUNX1, SERPINE1, TBC1D14, ITGAM, TMEM163, SAT1, TFRC, SLA, MARCHF1, VOPP1, CD163, NRXN3, ANKRD12, MAP3K8, ALOX5, PCNX1, CPA6, SIPA1L1, LPAR6, AKAP13, CTSC, RBFOX1, BDP1, TAF1D, NAMPT, LY96, AUTS2, ADGRE2, DPP10, SPTLC3, GRID2, USP9Y, UTY

Column: media-4.xlsx-Table_S3-Supplementary_Table_3_DEG_list_of_Inf-DAM_microglia
Genes (107): MDM2, GCNT2, LPAR1, INHBA, DBI, SP110, GLDN, DSCAM, GLCCI1, JAK2, DAGLB, RICTOR, ARHGAP24, HLA-DQA1, EGR2, FRMD4A, TBC1D4, SOCS6, SAMD9L, OLR1, PELI2, CCL3, XAF1, IFI44, MCF2L, KCNQ3, EGR3, IRAG2, NAV3, PTCHD4, ANKRD44, IPCEF1, HLA-DRB1, ATP2C1, RILPL2, ARHGAP25, NR4A1, MX1, LRRK1, RNASET2, QKI, NHSL1, PAFAH1B1, PSMA1, TUT7, RNF213, FOXN3, IL13RA1, GPCPD1, TBC1D16, AXL, CSF2RA, LINC02798, SHTN1, CCL4, ATP8B4, LPCAT2, HLA-B, IRAK2, CD86, DOCK8, CD83, CD74, LYN, EPB41L2, MEF2C, ATM, DDX60L, WDFY4, C3AR1, TRA2B, ZBTB20, SPATA13, GBP2, RTTN, ZNF277, ZNG1B, XYLT1, PLCXD3, CCL2, CPVL, TRIM22, KLHL5, KCNQ1, IFI44L, IFNGR1, SORL1, WIPF3, CYFIP1, GNG7, RTN4, CD84, APBB1IP, SUMF1, SMAP2, SUPT6H, SYNDIG1, PARP14, SFMBT2, PIK3AP1, MX2, EDA, HLA-DPB1, HLA-DPA1, RIN2, ELMO1, ST6GAL1

Column: media-4.xlsx-Table_S3-Unnamed_5
Genes (17): ACSL1, CD163, TYMP, FLT1, LY96, MARCHF1, HBEGF, CTSC, GOLGA4, ADGRE2, TBC1D14, NAMPT, FKBP5, TMEM163, PTPN1, RUNX1, UTY

Column: media-5.xlsx-Table_S4-Supplementary_Table_4_DEG_list_of_homeostatic_microglia
Genes (231): ADAR, C3AR1, C6orf62, TANC1, USP16, ANXA4, RTTN, CD53, CLEC7A, RAPGEF6, DAGLB, VRK2, GALNT2, WDR37, EIF2AK2, TNKS2, PRKCB, PECAM1, ZBTB16, STX7, GAREM1, ITGB5, AXL, CNOT2, ZNRF2, NUBPL, TDRD7, ZNG1B, PSMA1, DEK, KCNQ1, SMAD2, NR4A1, PLK3, ATP2C1, NAIP, LDLRAD4, RGL1, MYO1E, TUT7, FMN1, CPVL, UBE2E3, NHSL1, RTN4, ZDHHC21, IPCEF1, PSEN1, SPTLC2, GCNT2, UBAC2, TNFRSF10B, ARHGAP17, ADAM9, XKR6, WTAP, GLDN, NFKB1, CYTH3, AKT3, LYVE1, TLK2, MAML2, EDA, IFI44L, TLR2, RBMS3, KLHL5, XYLT1, IL6R, WIPF3, HLA-B, GBP2, EGR3, ARPC2, MAP3K5, SAMD9, SKIL, NRIP1, SLC11A1, VSIG4, DNAAF9, BID, CUL1, ATP6V0A1, GAB1, CHMP3, MDM2, LPIN2, EPS15, SALL1, KCNQ3, WIPF1, LYN, NFKBID, NBAS, PIK3AP1, RICTOR, CDC14B, CCL3, ZMAT3, ADK, DDX60L, CD74, SOCS6, ATP10D, IL1B, ARIH1, ZEB2, HLA-DPB1, INSR, NPL, PLA2G4A, SPATA13, LPAR1, ARHGAP12, SFMBT2, AGAP1, CCND3, GPCPD1, RASSF8, IRF8, B3GNT5, GNAS, LRRK1, NCKAP5, SMAP2, HECTD2, WSB1, ARFIP1, PPP2R2B, CHKA, GALNT1, SGK1, ANKRD44, RHOQ, PLCXD3, ARID5A, P2RY12, NAV1, OLR1, TBC1D16, MKNK1, PLD1, SLC25A13, MRC1, MED13L, CTSB, MTSS1, PER1, SETBP1, IRAK2, CDK6, ARHGAP25, THEMIS2, MAP4K4, SUMF1, APBB1IP, MX1, GNB4, XAF1, NEK7, FTO, USP6NL, SLC44A2, PIK3R5, PSME4, IFNLR1, SAMD9L, HTRA1, TFEC, TPK1, CD84, DEPTOR, HSP90AA1, PRKN, ADAM17, ZNF277, DLGAP2, NIBAN1, LILRB4, MERTK, CD83, RILPL2, IFNGR1, TRAF3, DSCAM, NAV2, IVNS1ABP, DIPK1A, PDGFB, RIN2, TGFBR1, FOXN3, HLA-DRB1, LPCAT2, BIN2, PARP9, MBD4, FCGR2A, ARL15, ST6GAL1, PMS1, CD86, IFI44, TBC1D12, ELMO1, SAMSN1, KDM6A, NFIA, TANK, TMSB4X, ENTPD1, DOCK8, CHSY3, SORL1, RAB1A, PICALM, MX2, HDAC9, ACTR2, IKZF1, DPH6, PARP14, MICOS10, IL13RA1, PHLPP1, EPSTI1, DBNL, SP110, SHTN1

Column: media-5.xlsx-Table_S4-Unnamed_5
Genes (22): LPAR6, SLC12A6, NAMPT, SERPINE1, SPTLC3, CTSC, AUTS2, GOLGA4, SAT1, FKBP5, ALOX5, VOPP1, RASGEF1C, ADGRE2, ACSL1, GRID2, LY96, KDM7A, UTY, TMEM163, ANKRD12, CPA6

Column: media-6.xlsx-Table_S5-Supplementary_Table_5_DEG_list_of_BAM
Genes (81): PSMA1, DSCAM, DISC1, GLCCI1, MED13L, CLEC7A, XYLT1, TLR2, EDA, CPM, SOCS6, DEPTOR, PELI2, SHTN1, DNAAF9, IFI44, GLDN, INSR, DOCK10, PDGFB, ANKRD44, ST6GAL1, WDFY4, LRRK1, RAC1, CSGALNACT1, TBXAS1, CCL3, P2RY12, PLXND1, FOXN3, PDE3B, NAALADL2, IL13RA1, ELMO1, LDLRAD4, USP53, PTPN18, TBC1D4, IFI44L, HLA-DQA1, RIN2, HLA-DRB1, AXL, HDAC9, ATM, TBC1D12, IPCEF1, RGL1, GRK3, PDGFC, LPCAT2, KCNQ3, CD86, FCHSD2, SFMBT2, ALPK1, ZNF804A, ZBTB20, SUMF1, CD83, USP6NL, ZBTB16, MRC1, LYN, ZDHHC14, IFNGR1, RBMS3, NHSL1, MTSS1, TRPM2, ARHGAP24, PMS1, APBB1IP, ADGRG6, OGFRL1, AOAH, SNX13, SLC9A9, C3AR1, CCND3

Column: media-6.xlsx-Table_S5-Unnamed_5
Genes (31): TYMP, RUNX1, SLC16A10, PCNX1, PAPOLG, ASH1L, TMEM163, SPP1, TFRC, PFKFB3, CPA6, LIMS1, GOLGA4, ACSL1, RBFOX1, THBS1, SEPTIN9, HIVEP2, LY96, TBC1D14, SAT1, KYNU, SMIM3, PTPN1, ADGRE2, IL4R, FAM20A, SIPA1L1, HBEGF, NAMPT, SLC41A2

Column: media-7.xlsx-Table_S6-Supplementary_Table_6_DEG_list_of_whole_astrocytes
Genes (912): TAFA1, GALNT15, CRIM1, USP24, DGLUCY, KHDRBS1, EHMT2, RBMS2, NTRK3, BCL2L13, LARGE1, STK32A, ASPA, GRID2, PTPRJ, ZNF423, SETBP1, GABPB2, SLC35F1, DDX60, MCF2L2, HPS4, CRK, PTAR1, SH3PXD2B, TMEM91, PRH1, PHKA1, RNF220, WBP1L, FUT8, MACF1, FOSB, SHPK, BICRAL, TAF15, ANKFY1, PRKAR2A, CYP2J2, SPRED2, GPR107, GRAMD4, GALNT2, COTL1, DNAH14, ZKSCAN1, METTL2B, ARIH2, LAMA1, SEMA4D, ZNF439, HHATL, CBFA2T2, UNC5C, ZNF586, KREMEN1, MSI2, CARMIL1, NFIC, DNM3, RAI14, TNRC18, WDR33, FLRT2, AHCYL2, EMID1, ADAMTS10, TSEN2, GIPC1, SFMBT2, MYO10, CHN1, MTOR, NR4A2, KIF13A, KPNA6, PID1, TMEM94, TCF7L2, NCAN, CDKL1, KCND3, METTL16, WDR17, GNB1, ZRANB1, ITPK1, ENOX1, CERCAM, ENTPD1, CTDSPL, THRB, ACOT11, NME5, PPP2R5E, ZYG11B, PLCG1, ELF2, PLEKHM2, DLGAP2, NPLOC4, GDPD1, GALNT7, SMAD2, DIPK2A, FAM171A1, RAP1GAP2, CNPY2, EYA2, PIK3C2A, WRN, URGCP, SAMD4B, GNAO1, RLF, ATG7, RAD52, SIPA1L3, AVL9, MERTK, RIN2, COPG2, MAGI1, HEATR5A, POLR2J3, SLC25A16, TANGO6, AGO4, SEC23A, EEPD1, NKAIN2, DAB2IP, VIRMA, PHLDB1, IPO9, PIGL, PTPN9, PLD3, ANKRD13C, NRXN1, SSH2, ITGB5, ZNRF3, ARHGAP23, SLC4A4, MARK4, TMEM63A, CLEC16A, CRTC3, SUGP2, COLGALT2, ZNF713, RAB6A, ADNP2, YARS1, PTMA, PSAT1, INPP5F, POFUT3, MLLT6, NDUFAF6, SYCP2L, CSAD, ULK1, ADGRL1, FOXN3, CHKA, LDHB, GPR180, TIAM2, NNT, ETFA, CDC42EP4, ASB3, KCNMA1, INSR, LRP2BP, LRRC7, GRK4, AKAP12, HBP1, G3BP1, BBS1, RANBP10, TM2D1, MTA3, MEIKIN, C2CD2, DNM1, PLEKHH1, RAD9A, ZNF483, LARP1, ABI2, TGFBR3, GRAMD1C, NTNG2, FGFR2, LGR4, NSD1, CLIP2, PDE8A, SLC6A1, PHACTR4, ATP6V0A1, LYVE1, TSPOAP1, KDM2B, GYS1, PRODH, RNF111, DENND2A, DNAJC5, AKAP7, NLGN1, PTCH1, HMGN3, IDH2, TECPR2, FAM135B, RHOT1, CRTC1, WSB1, PCDH9, DPF3, ZBTB4, FRMD4A, SLC25A29, ID2, CELF1, PPP1R13B, SPIN1, MEF2D, CTNND1, XIAP, DNM2, MTCH2, GREB1, RPRD1A, MGAM, POGZ, PHF21A, ZNF559, OPHN1, ATP13A5, GLI3, DNAH7, POLR2F, UBE2H, HLCS, PLIN5, DENND6A, BTBD7, PSMG2, CNOT10, SLC24A2, FGF1, YEATS2, POM121C, WDR20, ARHGAP24, MLYCD, SLC25A24, MACROD2, R3HDM1, PDGFC, EIF2AK2, UNC79, NEGR1, S100PBP, SLC44A2, IFT52, NFIX, EML4, BCL2, CRYZL1, ZBTB7A, GDAP1, SPPL3, TNPO1, GOSR1, ATXN2, HTRA1, TNPO3, HARS1, CACNA1A, TIAM1, MFAP3, KIAA0930, GOLGA8A, MAOB, LPIN2, SLC25A27, FNDC3B, MFSD2A, STX8, CADM1, LRIG2, NFATC3, FBXO27, ZXDC, TSLIG1, PADI2, TSPAN7, RNF145, SEPTIN7, APBB2, IRAG1, LDLRAD3, CSNK1E, LRIG1, AARS1, KIAA1671, KCNJ10, SNX6, MAML2, ACAD10, PKNOX1, PEBP4, DEAF1, DENND1A, FOXN2, PCBP2, PTN, TYRO3, ANKS1B, GRM3, GRIK5, SNX19, CLTA, PDK4, SMARCC1, LHPP, SCAI, PURG, PRKACB, KLF12, NRF1, APCDD1, MEGF9, COG4, DENND2B, TMEM132C, MAPKBP1, MTMR3, FGD4, UBAP2, CCDC125, SMIM8, ST3GAL2, PLA2R1, CCND3, CERS4, DOCK5, XAF1, CAMTA1, ARMH3, PFKFB2, ATP10B, CERS5, PER1, SENP2, ZNF346, IL17RB, ADAM23, RABGEF1, CSMD1, MROH1, HADHB, HK1, RPRD2, AXL, DIO2, ATP10D, HAGH, SPACA6, PLPP1, PBX1, NSMCE2, AMZ1, ARHGAP35, CLSTN1, GABRB1, CHFR, ZNF587, FAM217B, ZBTB7C, POU3F3, ATP2C1, ORMDL1, SHROOM3, SLC20A1, AGAP1, CC2D2B, KLHL24, ALDH1A1, RC3H2, NRP2, ARMH4, MKRN3, GALNT10, ADCY9, ST3GAL5, DCAKD, BCAT2, DRC4, TTYH1, MBTD1, CLIP4, ARID1B, XKR6, PAFAH1B1, PSMG4, PSMD1, PRKRIP1, EFTUD2, SH3D19, OSBPL2, TNK2, CDKL5, NDST1, SFXN5, ZNF480, SORBS3, SAMD12, MCPH1, AMBRA1, INPP5B, ADAM12, EEF1AKMT2, ABCC9, TOX, LGI1, EVA1C, AP1G1, ABL1, SLC8B1, NCKAP1, FOXO3, PITPNC1, STX16, PREX1, MICU1, MMD2, GPBP1L1, HAP1, OSGEP, PRUNE2, SLC1A2, HMGCS1, NDRG4, ABR, TFCP2, PDLIM5, ALDH2, LRRC23, TAF11, FLCN, TRIP4, RHOJ, TMEM165, HYCC2, IGFBP7, MAPK6, PPP2R2C, DOK5, PTPRG, ADGRB3, ATP13A4, EIF4EBP2, EPHB1, BICC1, DPYSL2, CACUL1, GPM6B, COL27A1, PDE3B, VSIG10, ZER1, ZNF33A, SOBP, SH2B1, DHX30, DHX8, ARID1A, SRPK2, MROH7, ACO2, MAVS, HMGCR, ALK, CBFB, B3GALT5, ARL3, MCC, ARHGEF10L, ACSBG1, ZMAT3, GPT2, ACER3, XPNPEP3, AASDH, CLYBL, GATD1, SPON1, PANK2, ANAPC16, DDHD2, ABAT, MAP3K2, JAZF1, CHD9, THBS4, RAB11FIP3, TNRC6A, SLC25A33, LRP4, CPEB3, EFR3B, ZNF680, OSBPL1A, TYW1, SLC25A18, DTNB, GSN, NR6A1, ACSL6, PGCKA1, SALL3, PHYHD1, GLS, UBR2, ELAVL3, COMMD1, PHACTR1, MGRN1, RNF144A, ADGRL3, CTNNA2, NDUFS1, LRRC3B, CALN1, TTLL3, TMEM14B, SLC4A8, SDC4, ERI3, MAP3K5, HEATR4, GATAD2B, FOXK1, PAAF1, APTX, ABLIM3, ZMYM6, NVL, KLHDC1, TOM1L2, CACNA1C, PTPRS, RILPL1, NHERF1, LRRC4B, SORT1, PARN, KDM3B, DIP2B, NUMB, CPEB4, OPCML, YIPF4, LMO4, KAT2B, CDC25B, HIF3A, KIAA0319, HSD17B14, MSMO1, MGST1, UBE2G1, SUFU, UNK, SYNM, AGBL1, ITPKB, ANK3, MIA2, UBE2D3, SLC39A12, UBXN2A, MRAS, DLGAP4, MEGF10, SORL1, SLC43A2, IQCK, LONRF2, TRPM3, VPS35L, PIP4K2A, NACC2, CREBRF, PICALM, RAB40B, VEGFA, ARMC9, DKK3, SNTA1, OAF, GPI, ASRGL1, TXNRD1, SGK3, FARS2, GPC5, ADAM17, ARRB1, SUCLA2, PARP9, DHX32, DOCK4, UBE2G2, SLC27A1, RGL3, USP3, ST6GALNAC5, PRR5, ATE1, CPT1A, UQCC1, KIAA1755, CUL5, NAA35, TERF2IP, ZNF846, KLKB1, SLC18B1, CACNB2, AP2A1, RUFY1, ARL14EP, CDK19, TMEM184B, KAZN, ESRRG, EFHD1, ARPC3, MFSD11, DTNA, PDZD2, PRPSAP1, ANKRD24, LCOR, TRPV1, CNTNAP3B, TANGO2, SPTBN4, LRRC4C, ZNF800, ZNF652, SLC20A2, NWD1, RIGI, ZNF675, RNF13, ATP8A1, PXK, AFF3, ADD1, WWOX, MZF1, IFI44, TOB2, YWHAE, PRDM16, PPP2R5A, PIP5K1A, ARHGEF3, PLEKHA6, SLC6A11, MTERF1, PUDP, COL23A1, SEMA4B, WWP2, ENOSF1, BBS2, CYREN, ACSS1, TRMT61B, MINDY2, CLDN12, TENT2, IL1RAPL1, TNRC6B, USP40, PCYT1A, RGS20, PRORP, CTBP2, EXT1, CCDC57, DRC8, PKM, UBE2D2, RETREG1, EPB41L4A, HSPA12A, RNF115, SPEG, SNX8, RERG, SEPTIN4, LSM14A, UFD1, HACD3, LRRTM4, AGFG2, SETD3, RAB18, GPD2, STOX1, MYO16, KCNIP4, PDE4D, EIF5, GALNT16, TPCN1, TBK1, MGA, WASF2, MSANTD4, SLC23A2, ID4, PPM1E, ANAPC5, RYR2, CUEDC1, COL5A3, CAPS2, IDI1, EHHADH, CHPT1, SLC7A11, SRGAP3, STAU2, COQ4, RANBP3L, MAU2, CECR2, ATF7, TMEM144, EXD3, MICU3, CSTPP1, DNAJB4, SPAG16, DAP3, FAM168A, PLXNA2, ARHGEF17, UBR3, MAP2K5, UPP2, NEO1, TMCC1, FBXO42, TBCD, RNF24, SLC25A12, NHSL1, CYB5D2, SPATS2, VAV3, C1S, AAK1, PPP3CB, AGL, GNG7, ABCD2, SPPL2A, ST7L, DCUN1D1, NFIA, GTF2IRD1, PHLPP1, PUM1, ENSA, ZFHX3, PCDH7, ARHGAP31, RBPJ, DPP8, ARHGAP39, BTRC, SPRED1, CRACD, ABHD2, PLEKHO1, GRID1, UBE2K, HMGCLL1, PABPN1, SANBR, MSH5, MROH8, NAA25, PPP1R21, SLC35G2, TK2, RAMP1, RGS7, UBE2R2, ABCA3, GABRA2, TKT, FMN2, ZNF791, RORB, CTCF, TENM2, PSMA1, PITPNM2, LMTK1, MYH14, FAXDC2, PCCA, RBFOX2, VTI1A, RNF216, TAB2, FAM81A, OSBP2, SLCO1C1, SLC9A8, ZNF26, ITCH, CACNA1B, NPEPL1, ABHD18, RORA, CDC14A, SGIP1, CUX1, LIMCH1, GPAM, RHPN2, TULP4, NALF1, CORO2B, COL16A1, PALM2AKAP2, PPP6R2, UBE3C, PPP4R3B, SYNE1, STAMBP, FAT3, OLFM2, TTBK2, SPAST, INPP4B, GINS3, SMIM7, ZNF43, BMP7, KYAT1, ZNF883, RAB7A, ABL2, PSEN1, BRI3, KDM6A, QRICH1, KIF2A, CNTNAP3, TLR4, PPM1B, ST3GAL1, CLNS1A, CABLES1, CASTOR2, MTHFD1L, ASAP2, ELMOD3, GNAQ, VMP1, ROBO1, MEF2C, GRIA2, PHLPP2, IQCJ-SCHIP1, WDR37, KLHL23, FBXL20, ABLIM1, SPESP1, FAM222B, UBE4B, ME1, NEK9, RAB1A, VPS41, PLEKHA7, MTCL2, DENND4C, NPRL3, ASCC1, LMO3, PPP3CC, FBXO33, NR3C1

Column: media-7.xlsx-Table_S6-Unnamed_5
Genes (200): IWS1, TPM1, NIN, FRMPD4, AHNAK, GALNT13, ANKRD36, PRPF38B, DCLK1, NEK11, KDM5D, BBOX1, COL21A1, LRAT, SLC8A1, TXNIP, MARCHF3, XPR1, DGKD, QKI, ARID5B, HSP90B1, DLGAP1, C8orf34, CCDC144A, SERPINI2, TNC, GRAMD2B, NCAM1, PHYHIPL, GCC2, KCNJ3, GOLGA8B, RB1, GADD45A, CFAP70, ZNF117, CACNA2D3, ADCY1, GLIS3, SLC26A5, ADAMTSL3, ZNF704, GFPT2, FHOD3, NR2F1, CLVS1, SCLT1, GADD45B, RGS9, ZMAT1, LMNTD1, PACRG, MAP1B, PRR16, CNKSR2, ATN1, STXBP5L, HSD17B7, CCDC85A, TBC1D32, CCDC141, ITPRID2, SMC5, ANKRD11, CNTN5, PLCB4, CPAMD8, HNRNPU, LRRC9, SNED1, CLIC4, PPFIA2, ABI3BP, AK9, CSMD3, DAAM2, TNR, ADAMTS9, ARMCX4, DPP10, DAAM1, IFI16, NAMPT, CSNK1G2, L3MBTL4, SOD2, GOLIM4, WDR49, EXPH5, USP9Y, SLC38A1, UTY, CNTN3, PYGB, ZNF273, NLGN4Y, NFATC2, TJP2, MOXD1, TTC28, DSCAM, CCDC14, FYB2, B3GAT2, RBBP6, MYRIP, TET2, PELI2, CNTN1, LRRIQ1, RTN1, ANKRD36C, CTNNA3, NRXN3, AGBL4, SFPQ, S100A13, RGS22, LRRC37A2, FREM1, YBX3, SPTBN1, AHCYL1, LAMA4, SETX, NME7, PLCXD3, NTNG1, COMMD10, FAM133B, HNRNPA2B1, VCAN, TENM1, DNAH6, CHST9, ELL2, SLC39A10, PER2, CCDC82, F5, HS6ST3, HNMT, VWA3A, SLC22A15, ARHGEF10, ZFYVE16, CTSH, SDK1, DPYSL3, CAMK4, GOLM1, CFAP54, GAN, TTN, CFAP47, UACA, BOD1L1, SRRM1, ADARB2, ARL17B, MAPK8, DPP6, LRMDA, SCMH1, CFAP44, LTBP1, HYDIN, LIFR, IGSF11, MT2A, NFKBIA, OGFRL1, SYNE2, FKBP5, MATN2, TMEM108, CFAP91, SCN1A, OSBPL3, PDZRN4, GFAP, TAF1D, METTL6, KCNN2, FSTL5, AEBP1, GRIA1, RFTN2, KCND2, SPAG1, CFAP210, EFEMP1, U2SURP, DGKB, CASK, TESK2, SNX7, ADCY8, RDX

Column: media-8.xlsx-Table_S7-Supplementary_Table_7_DEG_list_of_homeostatic_astrocytes
Genes (862): SFMBT2, EXT1, UBR2, ASXL2, SALL3, TMEM144, TLR4, NEGR1, PPP2R5A, BTBD7, XAF1, LRRK2, SRPK2, IL17RB, UBE2H, LRRC3B, SRGAP3, MCF2L2, IDH1, DYNC1I1, HEATR4, CORO2B, MRAS, UNKL, HK1, WBP1L, FAM171A1, MCPH1, MGME1, DRC8, SLC20A1, GOLGA8A, WDR17, LGR4, SIPA1L3, POLR2J3, PDK4, DNM1, TMEM14B, TOX, TP53, CRTC1, SLC35G2, ZNF33A, HMGN3, COTL1, GALNT7, KCMF1, MGRN1, RAF1, AP3S2, ABL1, ZDHHC11B, FBF1, CCDC136, KDM5C, SLCO1C1, DLGAP4, MAPKAPK5, STK17A, SESN3, PADI2, CHKA, LPGAT1, DENND6A, MPPED2, NKAIN2, PCTP, ENOX1, CCND3, SLC23A2, VPS26C, GPM6A, PTAR1, ZNF69, ZNF439, PDZRN3, PPP1R3C, ERI3, MYO10, PRKRIP1, ST18, KAT2B, CTNND1, KCTD20, TRMT61B, SH3D19, YIPF4, ARID1B, PTPN4, EEPD1, SLC25A27, PDE4D, RANBP3L, CADM1, OAF, CUL5, CERS4, PHLDB1, CMTM4, CHCHD3, NR3C1, GLS, CALN1, CHN1, CNPY2, NT5DC1, MAX, UNC5C, ANKRD13C, NNT, C19orf12, NRP2, MAU2, GAREM1, YARS1, ORMDL1, GNAO1, DHX30, MMD2, GRM3, CLDN12, WDR33, SPACA6, PPP1R21, HADHB, PIK3C2B, KDM2B, FAM161A, TMEM132C, RLF, ANKS1B, OSGEP, CLPX, PSMG2, ST3GAL5, APBB2, C11orf65, INPP4B, FGFR2, RBFOX2, ARMH4, FAAH2, BCL2L13, PIP5K1A, MFSD2A, LHX2, DKK3, DOK5, CARMIL1, SUMF1, ABLIM3, WWC1, USP10, TACC2, PLEKHH2, SLC25A18, ZBTB43, NDRG4, KLF12, STAMBP, VAV3, SLC6A11, SORL1, UBE3C, ZNF480, ZYG11B, MAGI1, SPAG16, MCC, DGKG, PCDH9, PRH1, SULT1A1, NR4A2, RAI14, ARMC9, SAMD12, DTNB, CSAD, MTERF1, DOCK4, PUDP, ARHGAP35, TNRC6B, MAVS, SAMD8, ABCA3, ST7L, UBE2K, SLC35F5, TNPO1, ABCD2, CRACD, EEF1AKMT2, KIAA1671, ELP2, ZKSCAN1, PEBP4, MKRN3, KCNJ10, SLC39A12, ATXN1, ALDH2, GPAM, CPEB3, RGL3, PISD, PGCKA1, IRAG1, KIF2A, ZNF587, GNG7, GABRA2, PANK2, PTPN9, TAF15, CACNB2, EFHD1, TAB2, ZNF883, CPT1A, ATP13A5, CBL, PIR, EIF4EBP2, PSMG4, PHF21A, KLHDC10, THSD1, GINS3, CLNS1A, AMZ1, ACSL6, HMGCS1, NDUFAF6, DGLUCY, UBAP2, DIPK2A, ADGRL3, PHF3, ABI2, DCUN1D1, WDTC1, LYVE1, AP4S1, DMD, CUX1, MEF2D, TOM1L2, FNDC3B, TIAM1, ORC3, CACNA1B, SPPL3, TMEM94, KLHL24, DENND4C, NEK9, PPP4R3B, TMEM164, SMIM8, LRIG2, EMID1, KDM6A, ARIH2, AGBL1, CNOT2, A2ML1, LHFPL6, MAPRE1, EIF2AK2, GRM5, UNC79, PXK, AGO4, SPIN1, PSAT1, MAP3K5, PLEKHA7, MEGF10, UBAC2, ADAM12, FAM222B, SLC25A12, IDI1, ARFGEF2, AMBRA1, ZNF586, UBE2L3, RBPJ, CHST1, ARHGEF10L, BBS2, SLC6A1, TRPV1, HSP90AB1, KREMEN1, GLIPR1L2, VSIG10, AKAP7, CACUL1, IQCJ-SCHIP1, PLA2R1, ANTXR1, DLGAP2, MERTK, FRMD4A, ELAVL3, LRIG1, ZNF846, MYO16, TBC1D8, OSBP2, LMBR1, ABLIM1, SLC20A2, MGA, CRIM1, PLXNA2, DAZAP1, NFATC3, UMAD1, MFSD11, IFT27, PLEKHA6, TPCN1, XIAP, PIK3R3, MTCL2, PIGU, ST6GALNAC5, BMP7, GPR39, IPO9, ROBO1, KDM3B, TIAM2, KCND3, CRAMP1, PHYHD1, ANKRD24, PRORP, UBE2G1, KPNA6, PRODH, NRXN1, CDC42EP4, GRIK5, RIGI, CHPT1, TSEN2, FOXN2, GPR180, SYNRG, TOR1AIP1, MAPKBP1, SYNE1, SEPTIN7, ZNF483, STRBP, PPP2R5E, PDE3B, NFIA, EPB41L4A, RAMP1, EYA2, FGD6, CLTA, ACSS3, CDS1, PCDH17, ZMIZ1, PTPRJ, CYP20A1, IFI44, LARGE1, VIRMA, RERG, TGFBR3, QRICH1, VPS41, SLC4A8, RNF182, JAZF1, HPS4, DRC4, ACOT11, PARN, SLC25A48, SLC24A2, CERS5, ENOSF1, PSMA1, STAU2, STS, ATXN2, ZNRF3, SMARCC1, ADNP2, TF, DDX60, LARP1, RABEPK, ABHD18, TEF, ZNF346, STK32A, SORBS3, TRPM3, POFUT3, FMN2, GABRB1, ZNF652, GDPD1, XKR6, CBFA2T2, IGFBP7, STX7, SOBP, DOCK5, UPP2, MGAM, DCAF5, ZNF680, GPCPD1, STRN3, SEMA4D, ATP2C1, ARL14EP, ALDH1A1, TXNRD1, CHFR, PLEKHB1, PIK3C2A, PITPNC1, NPTN, NTRK3, GALNT16, TTYH3, WWOX, ACSS1, OLFM2, ABHD2, PHKA1, ASCC1, SNX19, MGST1, NFIB, LPIN2, ARHGAP24, ZNF713, UBE2R2, TENT2, MSI2, ARHGAP29, PICALM, TSPOAP1, WSB1, EPC1, SLC24A3, PITPNM2, COPG2, NDRG1, PLEKHH1, ESRRG, HMGCR, CALCB, WRN, MSANTD4, ZBTB1, SHISA9, RAP1GAP2, PSMD11, FGF14, MICU3, METTL2B, FAM168A, CERCAM, GPT2, ACSBG1, ARFGEF3, NAA25, LRRC23, FRMD5, LDLRAD3, CECR2, LIN52, SLC1A4, MAOB, FUT8, RBMS2, SLC8B1, APCDD1, P4HA1, NEK3, INPP5B, COL16A1, YEATS2, RHEB, ARHGAP31, ARPC3, TMOD3, AXL, ENSA, TULP4, HAP1, SH3PXD2B, NACC2, MSRB3, SPAST, LANCL2, CYP2J2, FIP1L1, NRP1, HSPA12A, PDGFC, GPD2, KCNMA1, SLMAP, ADGRB3, PFKL, SUFU, TK2, SLC44A2, MFAP3, APC, SLC43A2, SLX4IP, SLC25A33, TYW1, AGAP1, ETFA, MARCHF6, MACROD2, BTRC, COMMD1, LIMCH1, PBX1, NCAN, BCL2, FBXO27, PHTF2, SNTA1, ALG14, HHATL, DNAJC11, PLPP1, DCAKD, PKNOX1, MSMO1, PID1, AVL9, CDKL1, WDR47, PRUNE2, DNAJB4, PLD3, CHTOP, NHERF1, RPRD1A, SLC30A10, CAPZB, NAA35, ST3GAL2, AFF3, USP22, SPESP1, SUGCT, CRYZL1, STX16, NLGN4X, NSMCE2, MBTD1, PAFAH1B1, EMC3, MEIKIN, KLHL23, MCCC1, ZNF423, MAML2, DNAJC6, RORA, KIAA0319, ID2, IL1RAPL1, PTPRG, ATE1, GPSM2, EFR3B, ZNF827, SCAF4, CNTNAP3B, ACAD10, POM121C, NR4A1, DIS3L, TET3, ZNF791, CELF4, MINDY2, CDC14A, KLHL7, SLC7A10, TMEM184B, MAP3K2, PAAF1, SH2B1, PRKACB, ASAP2, POU3F3, GSN, WDR26, CNTNAP3, DIP2B, NWD1, ALK, LSM14A, ZMYM6, FAM135B, ST3GAL1, NEO1, PCDH7, LRRC75A, ABCC5, NDST1, CLEC16A, GAB1, CLYBL, CAMTA1, PTN, CTNNBIP1, RNF24, NMNAT1, COL23A1, RNF43, DPY19L4, SGK3, NUMB, SLC35F1, TBC1D22A, UBE4B, POLR2F, RC3H2, CEP112, NDUFS1, HSD17B14, ADAMTS10, SARNP, CAPS2, EPHX1, LUZP1, RYR2, SPRED2, PTPRS, ADCY9, CTDSPL, CDK19, TBCD, TCF7L2, KAZN, SLC25A24, GNAQ, MEF2C, ME1, CHD9, CCDC125, SPATA1, FGL1, FBXL20, RAB1A, FGF1, RGS20, LMO4, CC2D2B, ATG7, CUL1, RORB, GRID2, SLC9D1, CDKL5, POLR2A, RNF144A, ZNF559, MSL2, ABCD3, GARIN1A, THRB, STOX1, PHLPP1, BCAT2, SHPK, TM2D1, CPEB2, EPHB1, WASF3, CPEB4, PPM1B, CLIP4, PCCA, GRK4, PHACTR1, TTYH1, UQCC1, ANO10, SEC23IP, SNRK, ADGRB1, RANBP17, MIA2, SLC25A16, GABPB2, BICRAL, NALF1, LRP4, MROH7, NHSL1, TANGO6, GPBP1L1, CDH2, HLCS, C2CD2, PIP4K2A, ZNF484, OAT, HEATR5A, VEGFA, CBFB, SLC27A1, DIO2, CABLES1, USP3, DNAH7, RHOBTB2, LCOR, DPF3, GATD1, C1S, TCF20, OPCML, UST, DGKZ, RAB18, SPON1, MFGE8, KYAT1, DAB2IP, LSS, TERF2IP, SEPTIN4, PEX3, SNX6, ABL2, NME5, CYP51A1, FGD4, S100PBP, SCRN1, SHROOM3, OSBPL2, SSH2, FAM217B, ARHGAP23, PRR5, PCDH10, SQSTM1, FAM117B, SLC18B1, GPR107, LMTK1, CNTFR, BBS1, RIMS1, FOXN3, CCSER1, KIAA1958, TNK2, RHBDL3, QTMAN, RADIL, TKT, TNRC6A, IVD, STX8, NAV1, LGI1, ATP8A1, EIF5, IFT80, RAD52, METTL16, IQCK, SFXN5, DNM3, UBE2D3, AHCYL2, VPS35L, GRAMD4, ACER3, TNRC18, NR6A1, SMIM7, ZNF254, KLHDC1, SPATS2, MYH14, STAM2, ORC2, NPRL3, FAXDC2, RNF220, DCHS2, ELF2, USP24, FBXO42, GRIA2, COLGALT2, CACNA1A, MICU1, SUGP2, FBXW11, ZFP14, GPI, CSTPP1, TRNAU1AP, ABAT, COL5A3, SLC1A2, ATP13A4, ACO2, EHHADH, CCDC112, AP2A1, ARNT, TSPAN7, ASPA, RHPN2, ID4, MTCH2, SEL1L3, NDUFS4, MZF1, TMCC1, PLCG1, ITGB5, RNF13, KIF13A, UFD1, GIPC1, RHOJ, DHX32, SLC4A4, ARMC1, FBXO33, DENND1A, ENTPD1, GRID1, LCMT1, ABCC9, ANK3, SERPINE2, MACF1

Column: media-8.xlsx-Table_S7-Unnamed_5
Genes (110): SLC38A1, AEBP1, CNKSR2, VCAN, RNF19A, MATN2, PPFIA2, ITPRID2, CASK, DGKB, WDR49, SCLT1, TTN, TNR, FREM1, KCNN2, ADAMTS9, ZNF273, ARID5B, PDE4DIP, NCAM1, QKI, VIM, ABI3BP, GCC2, IGSF11, UTY, CNTN5, SLC8A1, PELI2, CERS6, ANKRD11, ADAMTSL3, KCNJ3, SRRM1, DPP10, ELL2, NTNG1, ARL17B, S100A13, CCDC85A, GLIS3, PXDN, GRIA1, NR2F1, NFKBIA, GAN, ADARB2, SYNE2, DAAM1, FRMPD4, FSTL5, TNC, GADD45A, PACRG, SPTBN1, MOXD1, PHYHIPL, DCLK1, CFAP210, PTGDS, ADCY8, AGBL4, ZMAT1, TAF1D, CNTN1, ARHGEF4, CCDC141, SNED1, MYRIP, SETX, CFAP47, CCDC14, CCDC144A, DPYSL3, RTN1, CACNA2D3, LRRC37A2, B3GAT2, NFATC2, L3MBTL4, KCND2, STXBP5L, TJP2, IFI16, LRMDA, NIN, AHNAK, CFAP54, ARHGAP26, PLEKHA5, DPP6, COL21A1, FKBP5, LIFR, EXPH5, PRR16, LMNTD1, OGFRL1, LAMA4, GRAMD2B, DLGAP1, BDP1, GFAP, SDS, TSHZ2, SERPINI2, LRRIQ1, HYDIN, LRAT

Column: media-9.xlsx-Table_S8-Supplementary_Table_8_DEG_list_of_activated_astrocytes
Genes (468): ARIH2, PADI2, TRPV1, SEPTIN9, RHOJ, CIRBP, RAB6A, CAMK1D, ENSA, IGFBP7, HEATR5A, COL5A3, ADCY9, OPCML, GSE1, PLEKHA6, PIP5K1A, TYW1, PFKFB2, LSM14A, GRIA3, ABR, HAP1, SYCP2L, DTNA, ANKRD24, SAMD12, ASB3, RAD9A, PTPRG, FOXN3, CELF1, RILPL1, WWOX, TF, ADAM12, TXNRD1, ZXDC, STX8, MAGI1, TPCN1, NFE2L1, COL27A1, SNTA1, MFSD2A, NFIX, TNRC6A, CBFA2T2, SH2B1, FBXL20, CSMD1, TENM2, CERS4, HAGH, ARHGEF3, ZKSCAN1, ATF7, XIAP, NPEPL1, TMEM14B, ACO2, PREX1, DIP2B, FGF1, MGRN1, TSLIG1, EGLN3, ZIC1, MGST1, SSH2, TANGO2, NFIC, UFD1, FAM222B, GRID2, KCNIP4, RORA, EFTUD2, FAM135B, C1S, AHCYL2, TMEM165, KIAA1671, PPP2R2C, PTPRS, POLR2J3, ING5, NFIA, MAOB, MOB1B, EIF4EBP2, CDK19, FAM171A1, ANKS1B, MEGF10, EPHB1, RHPN2, OSBP2, DNM1, GPI, SMIM7, HSD17B14, DTNB, DENND2A, DENND2B, IQCJ-SCHIP1, CLTA, PGCKA1, TRIP4, KLHL22, TYRO3, NRP2, DOCK5, WSB1, ESRRG, MLLT6, ZNF423, CRTC1, IFI44L, MFSD11, CCDC125, PLEKHH1, SYNDIG1, PDE8A, UBE2G2, TTLL3, DPYSL2, ELN, RNF216, ARHGAP1, BMPR2, PXK, CDC14B, TNK2, SLC44A2, ARMH4, KLHDC1, GPT2, SEMA4B, SH3RF3, YARS1, PRKRIP1, PALM, PPP6R2, SFXN5, EPB41L4A, CARMIL1, CTNNA2, OSBPL11, LRP4, EYA2, SPEG, DHX30, LARGE1, LRRTM4, DRC4, HHATL, SPTBN4, NSMCE2, GABPB2, MROH7, GRIA2, GALNT15, LRRC8A, GALNT10, PKNOX1, AGO4, GNAQ, GNB1, CERCAM, AARS1, MAPT, NFATC3, RAB1A, ADD1, MICU1, TFCP2, ARMH3, DHX8, DPF3, PALM2AKAP2, TCF7L2, MAN1C1, ACOT11, BID, PTPN9, RAB11FIP3, PHYHD1, DNAJC5, CHFR, PPM1K, KLHL23, ABL2, LMO4, NWD1, RETREG1, TLR4, NDUFS1, ACSBG1, ENOSF1, CAMTA1, CRYZL1, BICRAL, SHPK, TMEM144, CNTNAP2, ITPKB, ARHGAP31, PLXNA2, GATD1, TENT2, DGLUCY, CDC42EP4, MUC20, PHACTR1, FBXO42, SDC4, CSTPP1, SLC27A1, SGK1, UBE2D2, FOXO3, ATG7, BCL6, SGK3, KCNMA1, ADGRL3, XKR6, COQ4, NHSL1, MARK4, ENOX1, SUGP2, FLCN, VPS35L, SIPA1L3, HLCS, PSEN1, TECPR2, PSMG2, RANBP10, GYG2, SYNM, SHROOM3, LONRF2, SLC24A2, COL4A2, STX16, GDAP1, PHACTR4, USP40, SPON1, RTN3, PTPN20, MLH3, RYR2, TOM1L2, IFI44, PCYT1A, CDC25B, MAP2K5, KLHL24, ABCA3, KDM6A, PHKA1, LAMA1, PITPNC1, ASCC1, ANKFY1, SANBR, ARHGEF17, GPR107, ALDH2, HIF3A, TCF7L1, PCED1B, NTNG2, NRXN1, EFHD1, ELAVL3, CLIP2, SLC25A27, MAPK6, TBCD, UBE2R2, FUT8, GOLGA8A, PLEKHA7, CHPT1, ARID1A, ATP6V0A1, PTPRJ, PRUNE2, DEAF1, SLC23A2, PAFAH1B1, NUMB, PRH1, CASTOR2, SLC25A24, GIPC1, COL24A1, ZBTB7A, GNG7, MACF1, ANK3, ZDHHC13, SPIN1, DAP3, CCDC57, KCND3, DAB2IP, NCAN, PI4KA, STK32A, UBE4B, PRPSAP1, LDLRAD3, ZNF346, DKK3, NDRG4, BBS2, UBE2K, KIAA0930, TNRC18, BRI3, R3HDM2, ANAPC5, TRIO, AHDC1, SEPTIN7, BCL2, TTC7B, TIAM2, SRGAP3, GTF2IRD1, CORO2B, DNER, UBE2H, MTCH2, ZNRF3, MSI2, GREB1, CACNB2, SLC8B1, MAP3K5, CACNA1C, AVL9, PTH1R, ZBTB4, ZER1, MAU2, DENND1A, POLR2F, ACSS1, AGFG2, RGL3, ABLIM1, MROH1, TMCC1, EXD3, FAM168A, TERF2IP, ZNF586, PIGL, MTHFD1L, SLC20A2, EVA1C, IBTK, RUFY1, UPP2, PLPP1, APTX, NPRL3, SUFU, MMD2, FRMD4A, SLC25A18, CUX1, PRR5, GPR135, OSBPL1A, MEIKIN, GPM6B, KAZN, LYVE1, RASGEF1A, RBMS2, KHDRBS1, MSH5, CTDSPL, PPP3CB, USP4, RAMP1, SORL1, PHLDB1, TMEM184B, CPEB3, CDH4, FOXK1, DCAKD, AGAP1, ABCC9, SLC25A16, ZNF609, INSR, UBXN2A, SPG7, ZDHHC14, GRIK4, DNM2, PSMG4, PICALM, FOSB, WASF2, FBXO33, GRK4, TAB2, CHKA, CCND3, ARHGAP35, PRODH, CRYAB, RABGEF1, NLGN1, ARHGEF10L, RAB7A, ITGB4, AMBRA1, INPP5B, PKM, MZF1, C3, TOB2, WBP1L, CECR2, YWHAE, SORT1, OLFM2, GINS3, MAP7, SLC25A33, QRICH1, EFR3B, MYO10, SLC1A2, PAAF1, LRP2BP, MRAS, HMGCLL1, VAPA, FAM81A, TMEM91, ARHGAP39, ZMAT3, B3GALT5, KIAA1755, SLC35F1, ZBTB7C, TIAM1, SH3PXD2A, PER1, NTRK3, EMID1, SLC6A1, CRACD, BTRC, MEF2C

Column: media-9.xlsx-Table_S8-Unnamed_5
Genes (162): SFPQ, METTL6, AP3B1, MAGI2, ZMAT1, GOLIM4, C8orf34, ZNF273, SNED1, GNA14, ERICH1, GLIS3, ARMCX4, PCDH15, SMC5, NR2F1, ARHGAP5, TTN, SLC38A1, ADAMTSL3, HNMT, GCC2, ARSB, RIC8B, ARID2, ARID4B, LRMDA, SPECC1L, MIB1, CNTN5, KBTBD12, NCAM1, SDK1, DCLK1, TENM1, WDR70, DAAM1, NME7, PDE8B, RBBP6, ITPRID2, SCLT1, EPC2, SETX, PLCL1, AHCYL1, CCDC144A, SH3GL2, LRRIQ1, NBPF26, RDX, ADAMTS9, SLC22A15, ZFYVE16, PLCB1, PDZRN4, CCDC141, TPM1, ZHX1, ARID5A, CFAP44, PKN2, PYGB, ADARB2, PELI2, PACRG, HNRNPU, LRRC9, LRP6, KCNJ3, ARGLU1, SRRM1, SLC39A10, UACA, MAPK8, UTY, CFAP70, GALNT13, SPATA6, ARID5B, ATN1, F5, WDR49, HIBCH, CFAP47, IGSF11, TNR, TTC28, SPTBN1, PYGM, GOLGA8B, TBC1D32, BAZ2B, CFAP210, CACNA2D3, RFTN2, NRXN3, TMEM108, TXNIP, ANKRD36, KCNN2, PLCB4, CEP85L, TJP2, OGFRL1, L3MBTL4, XPR1, CEBPZ, AK9, STXBP5L, ANKRD11, CAMK4, TET2, ATP6V1H, LRRC37A2, DGKB, NLGN4Y, MT2A, TNC, TCERG1, CCDC82, S100A13, EHBP1, AKAP9, COMMD10, ELL2, SERPINI2, FREM1, LRAT, FAM133B, SOX5, FAT1, ZNF780B, CCDC85A, MOXD1, LGI4, NTNG1, HPSE2, ZNF117, CCDC14, SPARCL1, SCAF11, CNKSR2, USP9Y, DDAH1, LAMA4, NES, BBOX1, PRPF38B, ATRX, ADCY1, GADD45A, BOD1L1, CNTN1, FHOD3, SH3YL1, EFEMP1, U2SURP, SMARCA2, GOLM1, B3GAT2, ELP4

Column: media-10.xlsx-Table_S9-Supplementary_Table_9_DEG_list_of_OPCs
Genes (151): PRKACB, WWOX, GABRB1, CACNG2, CEP78, PCDH9, AVL9, RFLNA, C10orf90, SCN3A, ZMYM6, SLC4A10, EMID1, ZNF483, PPM1K, KCND2, HSD17B4, RNF220, MYT1L, RAPGEF4, IFI44, COL4A3, KLF12, PTPRJ, ZBTB16, BEST3, ATP10B, PUS7L, PTPRG, CYLD, ATP1A1, PXK, ZDHHC11B, MKRN3, HSP90AA1, ARHGEF6, OSBPL6, SMOC1, USP40, ZC3H15, SPOCK1, NR4A1, WASF3, CACNA1D, GNPTAB, HERC6, ZNF438, KIRREL3, MYO16, UPP2, CARF, SOS1, PARP14, TNFRSF19, PDZD2, ABCA10, JUN, SUMF1, LDB2, GHR, FAXDC2, CLIP4, GFRA1, MYOM1, PBX1, LRP2BP, SLC35F3, ATP13A4, PPFIBP2, CEP112, BCHE, DOCK5, SUSD1, EGR1, ZBED5, ABHD6, ARHGAP20, TOX, CTDSPL, POU6F2, GLS, CABLES1, ARL15, WDR41, BACH2, SLC30A9, SPOCK3, MICU3, ACACB, DSEL, CACNG5, DDX60, SEZ6L, ITGA8, MSANTD4, RORA, CDK19, NXPH1, CTNNA3, SLC22A3, USP3, SEPTIN7, PDE10A, PTN, NELFA, PSEN1, PIP4K2A, MAP3K1, ALK, FBXO33, ZC3H6, ADCY1, SLC25A36, MYRFL, ADARB2, SLC12A2, FHIP1A, SKIL, LMBRD1, FPGT, PPA2, DDX60L, USP43, VEGFA, CRADD, LRRTM4, NAV2, HIBADH, FLRT2, SATB1, PTMA, RIGI, PLPPR4, AFG1L, IL17RB, AGBL1, GINS3, BCR, SYT11, RIT2, NEGR1, PRUNE2, SP110, RNF175, PTPRK, WSB1, MPPED2, PDLIM5, LDLRAD4, NRXN1, STAT1
